Paper: PMC9297641 (part 11 of 92)
Source: Rummagene, which extracts columns of genes from supplementary tables. Genes are given as human symbols even where the study used another organism, and not in the table's order.

Column: 12920_2022_1306_MOESM3_ESM.xlsx-GO_gene_sets_used_in_the_GSEA-Unnamed_46
Caption: Additional file 3. GO and KEGG gene sets used in the GSEA
Genes (2288): BMPR1A, MFSD8, SSB, DRC2, KCNN3, LRRTM3, MYO3B, NOL9, CCDC51, HUS1B, DNASE1L3, SMAD7, CALR, CD300A, ERCC4, NAGLU, LGALS9, TBL1XR1, GTF2IRD1, CALM3, FABP5, DLX4, AQP2, TAF9, SULF1, SORL1, RNF5, PGAP1, ABT1, GLUD1, CKLF, SMCHD1, FGF1, FOXP3, PRKCZ, NUPR1, STK3, PSMD8, ZCCHC8, PDE2A, CASK, ZBTB1, PARP9, HMOX1, PRMT7, LARP1, RGS2, SNW1, ATG16L1, S100A16, PINX1, NEK10, OBSL1, SENP3, HSD17B13, HEMK2, ATM, CHRNB1, DNM3, P2RX4, WIPI1, RAB23, MAP2K7, ATP6V1B1, CELSR2, MICAL2, NR1D1, FOXK2, PSD4, VEGFA, RELA, CLEC5A, PRELID1, EIF2AK1, HSP90AB1, UBQLN2, ELL3, NTNG1, TRMT1, SOD1, ITGAV, BNIP3L, THBS1, FUT8, CD79A, ATOX1, BMP7, AKAP8L, SORD, POLR2D, AP4E1, FKBP5, BCL3, STK39, SLC13A5, KCNJ5, MCCC2, UPB1, LCN2, TOP2A, ST13, SEMA6A, NBN, DYNC2H1, CNNM2, PCNA, MARK1, GPR137B, RALB, GP1BB, IL4R, SMS, CALM2, JMJD1C, UBQLN4, SPSB2, ACLY, BRAF, CRTAM, TK1, NPC2, TXNL4A, CXCR4, KRTAP12-4, SUMO4, ATP1A3, FBL, TOR1A, MIB2, CAPN5, DCN, ZBTB7B, EPGN, ERLIN2, ACE2, B3GALT6, DGKA, PEF1, LAMP2, CHD8, NRAS, TLR2, DHX33, MRPL37, CRLF1, FKBP10, KHK, CAPZA2, SRA1, PEX11B, CLCNKB, CXXC1, PRKD2, KCNJ16, TNF, MGP, KYNU, ALG14, HPS6, PDGFB, RPL13, EME2, CAV1, PABPC1, EXOSC4, RPS23, MPZ, TNIK, HOXD9, CLEC12B, SLC1A3, KIF1B, EXT2, HSPD1, XRCC2, EML4, EGR3, LYPD3, ISL2, RAB8A, CYP21A2, SLC16A13, GCC2, ALDH7A1, ATP2A2, KIAA0586, ERF, NUMA1, MTR, SMC3, FAM89B, CD3D, ARSB, UCN, LDHA, FREM2, THBS4, GNAO1, DRC4, DHFR, ADRA1A, PEX26, MYH9, CCNK, VCP, RAE1, POMT2, LEPR, ARHGDIA, ZHX3, NGRN, GSTP1, UBR2, MAPK15, MAPRE1, PPP3CA, AMOT, FBN1, GPD1L, SDK2, PRKCE, ANAPC1, CYP2S1, PRKAG2, TGFBR3, ITGB3BP, MOCS2, PHIP, RPS27L, COPE, NSDHL, PSMA8, MEFV, APC, NOC2L, ANKFY1, LEP, ALG3, CTNNB1, RBM3, TRIM69, CSNK1D, RREB1, NDUFV1, PDSS1, RTN4R, ALKBH1, STAT5B, DGAT2, FKRP, RDX, SP100, FANCM, MAP3K3, SLC35B3, AP2M1, HERC2, CD19, GK, PSMA6, RAB21, LDLR, FZD2, PPM1A, ABCG8, IL7R, PDE4D, SACM1L, ESR1, PEX13, TNFAIP3, ARHGAP4, CLCN4, LCK, FHL1, AURKAIP1, FBXW8, PLCG2, DDB2, ASPSCR1, PRKCA, INPP5B, BACH2, BCOR, ACVR2A, PYCARD, E2F1, SLC35D1, LAMA1, SPAG16, CD2, ATAD1, RYR1, NOG, ELN, MAP4K4, POGZ, HEPACAM, IFNG, ARHGAP17, MMAA, ZSWIM6, PIF1, EFHC1, LIMK2, TERT, PGM3, MEGF8, LHX1, RAB34, GSTA4, PRKDC, PAM, GNA12, PEX19, MRPS22, NEDD4L, SLC39A12, IL7, GNB5, SLCO1B1, DCHS1, MDK, DPEP2, PANK3, SIL1, RPA2, SLC26A2, NLN, SPTLC2, RIF1, ERCC8, TXK, SPTBN1, AKT1, MEF2C, IFT88, GOLGA8B, DUSP1, AFF4, ITK, OTUD6B, OR10S1, PRRG4, MCM5, SMPD1, MTBP, PPP2R5A, EPHB3, MYSM1, POLR2G, SSTR3, HDAC4, KCNH2, POR, DKK3, TREX1, INVS, FLCN, RDH8, PEX16, SLC9A4, FLI1, FOSL2, GRB14, NGLY1, GAN, TARDBP, FLRT2, STX1A, TNP1, COG2, HMOX2, MARK4, SLC1A4, BCAN, CD55, SH2D4A, PTDSS1, KSR1, CCNJ, ARF6, BCL2L2, ORM1, PKD1, MARCO, NXT1, GATA4, LMX1B, CDH23, ATR, CYP1A1, ARRB2, ENPP3, DCP2, PPARG, BMP5, IL27RA, ST3GAL5, SLC17A7, DKK1, IKBKG, CACNA2D4, TRPC1, LHX4, POLR1E, CCL16, NR2F6, NDEL1, SURF1, DHX9, XPO4, MCM2, PRKAG3, AFAP1L2, SP1, CXCR3, SQSTM1, POU3F2, ZWINT, PRKCI, EMD, SLC9A1, GML, MYL4, SMARCD1, RAB43, RPS7, MPO, PSMD13, MCOLN1, ITGAM, FUT5, MRPL20, NODAL, ZFYVE27, CHSY1, NPTN, ENTPD4, TAP2, IDH3A, TBX20, GSTM2, NUP35, PHLDB1, PITX2, SCN1B, STXBP1, BSND, MAP2K4, PPIB, PPP2R2D, GREM1, ITGA7, NR4A2, ENO1, CR1, HSPA8, TMEM107, MSH6, TRPM7, MOV10, DIABLO, UQCRFS1, WNT10A, CCL27, WDR75, DNM2, CSNK1G2, TNXB, TBX18, CTSB, CLCC1, LDB1, RPS3, PCBP2, ARFGEF2, TTLL9, CXCL12, TFAP2A, CCNYL1, SOX8, FAP, C19orf12, TCOF1, MEN1, HYAL3, YWHAZ, GNRH1, TRIOBP, STARD3, CLCN2, GBE1, KIF2B, IFT54, PRKCG, AKT3, UBE2O, SS18L2, PAQR5, PPP3CC, ACACA, DDX11, KLHL1, KCNK1, INA, NUP205, MAPK14, WT1, ATP13A2, RPL15, SCRIB, MICB, ADM, GGCX, NDST2, CXCL14, ACTN4, CHD7, PHF6, SUPV3L1, DOCK1, MAFB, MORC2, CLIC2, ACSL5, IFT52, USP33, HPGD, MCM3AP, G6PD, IRF3, LMAN1, DUSP3, FANCC, RAB38, PSMD10, TNFSF4, MAP2, PYGO2, WDR4, TF, RPIA, DDX1, NOS1, SMURF1, SKIC2, IGFBP7, OR6Q1, FOXJ1, NLRP3, SELPLG, STRAP, MRPS6, NEK9, XPO1, CSPG4, PPP1R12A, PPARGC1B, DOCK10, SON, CPAP, ATP12A, PDPK1, FOXC1, PIN1, CD79B, QDPR, DDX42, CALM1, CNR1, SETX, NGFR, SPTBN2, KIR2DL4, LTC4S, HDGF, CSNK2B, KRAS, RAB11FIP2, ABCB11, CLTCL1, GPNMB, ZC3H12A, EXOSC3, FADS1, PSMB10, ASAH1, CD63, PLN, ACD, BRF1, CENPO, MBTPS1, PSMD4, AGRN, INPP4B, RIPK2, ANXA3, ACSL6, TRIM6, NTRK1, MRAS, EMP2, NANOS1, PTEN, DPEP1, NDUFAB1, ASXL1, GAA, FYN, MACF1, SLC45A2, PTK2, SRR, PURA, TGIF1, MTHFD1, DYNLL1, RFC2, STAC2, NR0B1, FXN, COL2A1, NEB, GNB1, YY1, FBXW7, EVC2, OPN1SW, REPIN1, MAGEL2, CDKN2B, JUP, LEMD3, LIPT1, TBC1D24, GRPEL1, MCPH1, GIT1, ARL6IP6, UROS, BOK, DPH5, LINS1, PTPRJ, GOLGA7, ACVR1, NPM1, SETMAR, TP53BP1, NSF, RPL41, H6PD, PRICKLE1, SETBP1, KIFC2, KCNA1, GPR6, XRN1, PLCE1, EEF2, LEMD2, TSC2, PIGV, FBLN5, ITGB2, TAF11, LMOD1, ECHS1, ANAPC11, CHST7, PSEN1, GNPAT, SHMT1, DUSP22, SLC22A1, USP37, GTF2H2, UNG, HDAC8, BMPR2, MRPL44, GLB1, HCLS1, FANCA, MRPL54, ETS2, TLR7, ATP7A, ADAM17, SHOC2, PSMD1, DYNLT3, APCS, OTOF, SOS1, CLN3, CHAT, RACGAP1, LRRK2, DVL2, B3GALNT2, CD244, SDC1, IL4, HPX, CYP27B1, PRKAA1, FURIN, MAP3K7, DRD4, CSE1L, PTPN11, KIF3A, SLC26A6, NPY1R, POLR3H, TUBG2, PCYT2, DCTN1, PTTG1, PRKACA, STAG2, PCDH19, ANGEL2, IDE, CTSH, SRF, PBK, BIRC5, CDC34, HSP90AA1, PPP2CB, KCTD13, ORMDL3, TNC, VPS37B, RFX5, PRDX6, FRAS1, ARHGEF6, PSMA5, ANK1, PHGDH, CD38, PPP1CB, ISCA2, YY1AP1, SLC35B2, CACNA1H, EP300, SEMA3E, FGB, IL10, EIF4A1, KCNQ1, ENG, PTPRS, KLC2, HRAS, SF3A2, APOL1, GBA1, CCR1, SCARB1, HMGA2, ALOX5, KIF5B, TMEM70, OR1N1, GNPTAB, HRH4, ATP6V1A, RPL31, COL12A1, CDT1, HGF, CDKN1B, BOLA3, SYT11, SLC35A2, DEFA1, PDSS2, WDR19, FKBP4, NTNG2, DYNC1H1, SDCBP, ABCD1, PTPN2, TNFSF14, HIPK2, SPP1, TARBP2, GTF2F2, TAT, SYNGR1, LRBA, CBL, ITGA3, RABEP1, CREB3L1, ERBB2, BAD, TTN, NF2, TBCD, MICAL1, CPT2, TPRKB, WNT7A, ROPN1B, SHOX2, NRBP2, MTX1, PSMC2, FADD, MADD, IFIH1, N4BP2, CAV2, PYGM, GUCY1A2, WNK3, SDHA, FBXW11, KLHL12, SLC25A13, PLA2G4A, CA1, LIG4, TIPARP, NDUFS3, MMP1, PIK3CD, HTR3A, NUP107, KIT, ITSN1, IL1RN, MMP21, HSPB6, DYSF, GNAI3, COL7A1, COMT, LEF1, ANXA7, PRSS12, DAB2, CD34, DMD, CRNN, ATP7B, BBS2, VAC14, SYN2, SLC5A6, ABCC2, CD4, DNAJC15, RIT1, BCL2, TRIM29, CHMP4B, RPL38, ANKH, TIMM8A, ARG1, EIF5A2, IL6R, DCLRE1B, CYP8B1, ATP2C1, DIAPH1, ACTR6, CSDE1, TMED4, ORM2, POFUT2, P2RX3, LSM2, KCNAB2, PFKFB3, CDYL, PYCR2, PTPN6, HAT1, AP3M1, ACTG1, ELK1, BTLA, MR1, PLP1, SLC26A5, CPS1, C9orf72, FER, FXYD1, EPHB2, VHL, STAR, LRIG1, UPP1, SGCA, FFAR2, TMC6, NRG1, ITGA10, DYNLT1, BMF, CYBB, EFNB1, CRTC1, ARHGEF10, SMPD3, PODXL, GUCY2F, ANAPC2, CLTA, SPTBN4, DDX20, VPS13A, TREM2, CORO1C, KIAA0319, PTPN5, MYF5, SIRT2, ITGB1BP1, SLC25A20, HK1, COPA, CCL5, COX5A, ZSCAN4, SUPT3H, SIRT4, FSCN3, PIK3C2A, CAPN3, SOX10, RAF1, TMEM43, CHODL, KCNMB4, DBF4B, OPTN, BCL6, KIF6, HLA-F, IMMP1L, ANXA1, CKS2, MCTS1, B4GALT7, RPL9, CDK4, CRH, CR2, APEX1, GP9, SULF2, PLCB1, TNFRSF14, NDUFS1, F2R, IRF2BP2, LEO1, NBL1, MFN2, PHKG2, ST3GAL4, SREBF1, SLC11A1, IFRD1, HOXB6, LAMB3, SDHD, SCN5A, FZD3, SCARF1, WDR18, HERC5, PLCB3, CTSK, TAF1, HESX1, KRTAP10-9, OGFOD2, COL1A2, XBP1, CDC6, GNAI2, TNRC6A, PTPRC, COL6A2, RAB20, PSMA7, PKP2, MKKS, LAMA3, ARAF, PTPRK, FCRL6, COX6B2, AKR1C3, RAB11FIP1, RASD2, IL1B, GMPR, P2RX1, ALDH3A2, TGFB1, DLL1, KLF10, HLA-DQA2, DOC2B, TRPV2, AP1G1, AVP, FASLG, ALX3, FBP1, AGPAT2, DVL1, IFT140, GALNT4, GSTA2, RBBP5, NR1H4, CD47, PTPN23, PAQR3, JAK3, AHCY, FECH, PIGX, MYO9A, MAB21L1, TTL, SLC1A2, TCN2, ATP8B1, INSIG1, MYF6, CYP2D6, TGFBR2, CNTNAP2, CMTM2, PSMD7, CDH1, SMARCE1, E2F6, GCM2, POLG2, GTF2H5, SH3RF2, TGFA, GALNS, AXIN2, GNMT, MYC, GUF1, PDGFRA, PRDM5, PIGC, CDH2, TMEM126B, ATF7IP, APOC1, PFKM, RPS6, PARK7, SCYL2, IREB2, PLA2G2D, AAK1, CRY1, BRD7, MYCN, CYP2C8, ATRX, RBM15, PIK3CG, ATP2B1, GPRASP3, RPL37, GAB2, RAD21, DDX6, PLAUR, PLCD1, GLRA1, RIOK3, LY9, SORT1, TSPO, CHUK, MTF2, ADRA2B, TNFSF10, IVD, XPR1, USP9X, PSMB4, GATM, MARCKS, ACTN2, ZIC2, SNRPN, PLSCR3, SYNJ1, CEP290, NEK4, GSS, ATP1B3, DAPK3, OPA1, NRP1, PAWR, ATP2A1, RHOA, CASP8, TFIP11, ING5, IL17RC, IL10RA, TNFRSF4, TLR5, BYSL, GGTA1, RNASEH1, ELAVL1, SYT8, KPNA1, SIRT3, SIX5, DDX3Y, PLEKHF1, LYPLA2, CYC1, EMB, AMIGO2, NDUFB11, RAB3GAP1, DHCR7, IMPG2, ANKRD13D, GPR101, CEACAM6, RBM20, MYH7, RHBDF2, COL1A1, SPINT1, CPT1C, CPN2, ELOVL1, DONSON, ECT2, HADHB, GTF2E2, TWIST2, FBXO32, GHRL, ILK, DUSP18, ASNS, SUZ12, CD200, SCNN1B, MYH3, PPT1, PLEK, PSAT1, TSEN2, ADORA1, KCNMB1, DLG2, SLC29A3, SLC25A42, POLR2I, TNFRSF1A, FAS, CD36, SCG3, CUEDC2, FCGR2B, DEGS1, MPP1, PPM1F, SNRPE, SLC7A8, PVR, RPP25, CCL3, SPRR3, AKAP13, PRKCD, CABP4, BST1, AXIN1, RAP2B, TP53, ERRFI1, ERAL1, CCND1, AP2S1, VCL, VAMP4, GPR161, ERCC1, BRCA2, MMP2, LPIN2, TRIM46, ITPKA, CYP11B2, GPR171, MTM1, PLA2G3, NSUN2, SIPA1L3, BSCL2, MECP2, DEAF1, PDHA1, KIF2C, WNT11, WDR37, OXA1L, NMB, SPTB, ITGA2, CPEB3, MKLN1, ACTN1, ZNF365, ZBTB20, STXBP2, PSMF1, PDE6G, SLC6A1, TBX22, CFL2, COG1, SLK, CLSTN1, SGK3, BRCA1, TSPYL1, STX10, CD1E, RPS19, TSEN54, GMPPB, PEX10, AKR1B1, SOCS4, SLC13A3, IL24, CYBA, PEX5, KCNE3, RBM28, LATS2, KPNB1, C1QTNF1, ALDH18A1, IL12A, IRS1, LIMK1, GABRA2, SLC23A2, TMPRSS9, NCSTN, SPHK2, RSPO2, RBBP8, ACOT4, CSF2RB, MAF, KCNJ8, DENR, IRAK2, CDK5RAP1, MT1G, DNAJA3, GSK3A, CAMK2G, CTSS, DOCK8, MPI, COMMD9, GATA2, EIF4G1, CMTM6, SMR3A, TWIST1, LIF, TERF2, PKN1, NSL1, RNF138, TACR3, CLCF1, IGSF11, PINK1, TLX2, UCK2, TRPM4, FLNA, JAK2, SLC15A4, IL2RG, ANKRD11, HLA-DQA1, IFT172, OXR1, GBX2, GLA, DIO3, IGF1, MLLT6, SLPI, STAT3, DDT, EPS8, KLRC1, VASH1, ATXN3, DSG1, TRAPPC6A, POLD4, CDK5RAP3, MYO7A, TCIRG1, HAVCR2, ALAS2, PARN, LTA, NTRK2, SSNA1, SRP72, DMPK, CD40LG, OAT, KIF27, EGFL7, FGF21, TBC1D20, COL18A1, PDE3A, PAXIP1, PPHLN1, GRHPR, AP3B1, NCK2, NFYB, PPP1R9B, ATP6AP1, HAP1, SPAST, ZMPSTE24, DUOX1, TXNRD2, HRH1, MCCC1, ATP6V1B2, HSPA5, ATP10D, SATB2, IDH1, ATXN2, BTG2, ISG15, HIF1A, CTNNBIP1, EIF2AK4, SYVN1, RARRES2, USH2A, WDR81, LYN, GAS6, MAFA, RUNX1, TPM1, AGER, ATXN1, SMARCC2, KLF4, PPIA, APOM, KIF11, MAP3K12, MRPS18A, PLCG1, SNAP25, PLCB2, PTCH2, EED, NDFIP1, CHEK2, SPPL2A, ARG2, ZFX, HBD, COL8A2, PER3, ST8SIA6, KRT9, OR2T11, MRPS21, FGF2, GLS, GRPEL2, SLC4A1, SLC2A1, NOVA2, RPS26, TPX2, PKHD1, SRM, CD86, EGR2, ATP8A2, MED12, MBTPS2, GAS1, CHMP5, SIRT6, TGFBR1, PNKD, DDC, KIF3B, PLXND1, SACS, TCF3, AAMP, FLT3, MRPL15, DLG3, RORA, S100A6, HS2ST1, COX7B, FBN2, OCRL, GOSR2, TRPC5, RAB3A, NFIA, HTR2A, LIMS2, MAP2K1, CHMP4C, OR4D11, CLASP2, LMNA, TACR1, ADAR, FZR1, GPC4, SMAD3, ARX, DYRK1A, ALG9, RAB27A, IL23A, USP27X, SPINK2, ITPKB, KIAA0753, CAT, POLG, BMP1, MDM2, TBL1X, ABCB4, HTRA1, HOXB2, CBFB, ERCC2, FCHSD1, AP2B1, TRRAP, CRYM, SLC35A1, KPNA2, BBS7, CD81, COBL, SMAD4, DDX3X, TUBE1, SMARCB1, ACAD8, IQSEC2, OPA3, DNMT3B, TGFB3, CLIP1, EGFR, EIF4ENIF1, TBC1D7, RBL2, FBXL13, ERCC3, PPT2, MSH2, SPHK1, KIF14, HTRA2, SLC36A1, CRELD1, PLEKHH2, BUB3, WFS1, ALDOA, SNCA, CRLF3, PTPN14, ATAD2, RAPSN, DOCK2, SYNE1, BCL2L1, PRKAR1A, CUL3, SRY, TRIM21, SERTAD3, PLAU, HOXD13, UFC1, PRKG1, BRSK2, PLTP, ACTB, POT1, PSMC4, HSPB1, TNNT3, A4GALT, NR1H2, SLC12A2, NEFH, CEP55, DHX36, GABRA5, IRAK1, TK2, PRTN3, ACACB, NACA, CCR5, SRD5A1, PECR, ZCWPW1, PDCD1, MAP1B, GPC3, STIM1, SOCS1, ABCA4, SIRT1, CWF19L2, ATP2B4, ENY2, F2RL1, NPPA, ITCH, HINT1, CRTAP, CNGA3, RAD9A, DNASE1L1, CHRNA7, IFNW1, GSC, RERE, AASS, FGFR3, SNRPD3, PTX3, POLR2K, FTL, DNAJC10, UPF3B, CAV3, TYMS, PEX1, NTF3, TNNI2, SOCS3, GPD2, CHMP2B, SLC29A1, WAC, IL12RB1, TNNI3, APOA2, ING4, ETV2, IMPACT, MAGOH, ITGB8, MBD2, SLC8A3, NR1D2, CD40, DICER1, DNAL1, FOXM1, BPI, MAPT, ADIPOR1, GAMT, RTTN, EZH2, TRIM62, RAB8B, PECAM1, RNF13, RHOBTB2, MYO1C, PPM1D, HLA-DRB5, ZFP36L1, KCND3, DNMT1, CRTC2, IGFBP1, SPTAN1, PFDN4, BCORL1, ADRA1D, PMPCA, ORMDL2, BAP1, ISL1, LPL, L1CAM, FCGR1A, IL1RAP, GNAQ, TBL2, CLIC1, MAPK9, RPS24, OTUD4, RAP2C, GNAZ, ANKRD55, AIPL1, ITPR1, CPSF2, ACTL6B, GOPC, CCBE1, RNF111, PHLDA2, MAP4, ACHE, SMO, SLC25A4, TLR9, CTSZ, USP45, GOLPH3L, MYH11, ACADS, GDNF, PPP2CA, BIRC2, PSMA3, XPA, PLD3, SDHB, KLHL22, HSPA1A, TRIT1, RPS28, SNAP29, ANGPT1, SH3BP2, MAP3K8, SMUG1, LRP5, JPH2, IRF7, RAD51C, HBB, SLC7A7, NOX1, BAX, BNIP3, SERPINE1, ACAD9, CYP11A1, AIP, ASH1L, FGF13, GPAM, SLC10A2, PSCA, KCNJ13, LARS2, MAPRE3, MMP15, MAN2B1, GOLGA2, PHOSPHO1, NF1, MYL2, INS, CYP19A1, NPHP3, GATA1, RAET1E, NOX4, CS, DLC1, UBQLN1, HYPK, CPNE1, CRKL, RUVBL1, GLI1, ABHD3, SOX18, CRADD, GAK, WARS2, ATP6V0A2, PEX6, COL6A1, CYP7A1, CYP4V2, HMGB1, ALAD, MAP1LC3C, FLNB, ZNF580, TICAM1, TALDO1, DBN1, STK36, STX7, CACNG5, PDZD11, PARP10, APLP2, EIF2AK3, ZFYVE19, DPP4, EPN2, NEK1, CARD9, STAT5A, GDF5, DAG1, UBE3A, SFTPD, RBPJ, VPS4A, RHOB, CIDEB, LGALS3, CTNS, EFNA1, P4HB, FH, RAC1, PICK1, SPN, SDHC, FUT7, ALPI, LMBR1, GRIK5, ATP1B2, BCAT2, BCAS3, SLC1A7, CCT5, NSD1, GGPS1, DNMT3L, REEP1, LAPTM5, GABARAPL1, EDNRB, SLC30A7, LAT2, RPS27, LBR, POMT1, NFKB1, SPG21, GALNT3, ARSA, LRP1, ENTPD1, MUTYH, NUP160, HBA2, HEXB, SIM1, KIF7, SEH1L, CAB39, YBX1, APP, KLHL7, MEIS2, RPL23, KIF12, SNRPC, TNFRSF21, ERCC6, CEP57, SIDT1, CASP3, B3GALT4, PNPLA2, KCNN4, DAP, HERC1, JMY, NDE1, CACNA1D, CCL4, TRIM71, TRAPPC6B, SLC12A9, GTF2H4, WNT2, MRPS7, USP7, COL11A2, PSMB8, TBC1D10C, ERBB4, SLITRK3, HMX3, SLC25A12, MAP2K2, DHODH, ANG, HLA-DRB1, STT3B, INHBC, GAL, SYK, JAM3, DNHD1, SIN3A, EGR1, IL11RA, FOXF2, RIN2, PPBP, MIB1, CDKL5, KCNS2, TRIB3, TTC12, BBS9, SHH, SKI, ADORA2A, MDGA1, PLOD1, SOS2, CTBP1, RPL39, SCAP, CSF1R, EXOSC10, SCNN1G, ARL2BP, APOA1, PIK3R2, CBX3, KCNK4, GPR18, HK2, PAF1, NAGPA, PRDM4, SFTPC, FUCA1, USP8, PPARD, ABCA1, SPIRE1, PGA5, ZDHHC14, OR8H1, PCDHGA10, ERN1, KCTD10, ECM1, ATP6V0A1, MAD2L2, CNOT1, MRPL51, ARHGEF19, MC1R, BMP2, SLA2, REST, BLOC1S3, PIWIL4, SETDB1, AP2A2, LSS, SLC17A5, TMPRSS12, BRD1, MTHFD2L, CLTC, NEK2, IL6, HDAC2, PGM2L1, SFXN2, HOXB7, BCL11B, FCAR, CSK, RALA, CNOT3, RPL27A, SPRED3, EVX1, GALC, SPAG9, RPL6, RIMS3, LRRC8D, CLDN18, AMBP, GDI1, PIK3R1, STARD5, CNN3, CREBBP, SSR1, MSTO1, ATP1A1, ARFIP1, MYOT, PDGFA, CLCN5, SLC5A8, CRK, MMP9, P2RY1, CBS, FHL2, DNAI2, GATA3, WDR35, DYNC2LI1, SERPINB9, BUB1B, TMF1, ARID3C, MPV17, FIBP, NDUFB8, MAPKAPK5, NONO, SYF2, HLA-DRA, OSBPL2, WNT1, CCNL1, HYAL2, ALMS1, ATP6V1E1, INPP5E, HCN1, EVC, RPL26, NME2, BMP6, CD300LF, DUSP7, CENPF, TSC1, ABCD2, ADRA2A, IFT80, SAV1, PRR7, DAXX, COX6A1, RLBP1, ABCD3, SLC20A2, FOXH1, SP110, USP9Y, IL20RA, SAMD14, TNFAIP6, RETN, PLEKHA1, SYT7, RARA, PPP2R3A, BDKRB1, ANK3, FCER1G, SUMO1, GFRA3, RPL5, GPC2, PACS2, DCPS, RYBP, RPS10, PDK2, LEPROT, NDUFV2, PHB1, SLCO2A1, SAMSN1, SLC45A1, TMTC3, MAX, YWHAE, GPR68, NDUFS4, INCENP, RRAS2, LACRT, OFD1, SFRP1, SYCP3, MYLK, THUMPD2, AHI1, EVI2B, CD6, STXBP5, TSPYL6, PPARA, GCG, NEU1, NME1, PDGFD, EHMT1, CSTA, CDC42EP4, CDCA7, PIK3CA, NOTCH2, NOTCH1, CYFIP1, RBCK1, PMP22, CD247, ALDH5A1, B2M, DDIT4, ATP6V0C, TMEM39B, POLR1A, CTDSP1, AP1B1, HSD17B4, F11R, MAPK3, CYP51A1, CXCL1, DST, HLA-A, SWAP70, MDFIC, GTF2B, KCNJ2, IL2RA, COL17A1, MSR1, TIMELESS, XRCC6, TNFRSF1B, TFDP2, GSN, TRIP6, FAM111A, SARM1, SNX8, GLP1R, IGF2R, NME3, PMM2, G6PC1, RANBP3L, NAP1L4, EPHB1, LAT, CHRNA10, ALDOC, ABL1, AKT2, MASP1, KDR, IL33, GSK3B, USP15, HSPA6, TMED3, STAG1, KIF5C, IL15, TRAF7, RAB5A, STOX1, PRDM14, LOC102724197, MTHFR, PAK1, HOXA2, HCRT, TLR4, ABCB10, RPL19, RPH3A, ADNP, GRIK2, RPL10L, HOXA5, GTF2I, NUDT19, SMG1, SMARCA4, GTPBP4, PARVB, CHIC2, ZDHHC20, APOBEC3D, WWOX, ALDH1A2, C5AR1, CD3G, EIF2S3, FIS1, RPL24, ACTG2, DTX1, ELAC2, SCN9A, ADIPOQ, UMOD, PSMC5, CYCS, NEDD9, COQ7, CDC40, MAG, PALM, PPP1R3D, TCF4, AURKA, COLQ, B4GALT2, HEY2, CIC, CASC3, EGFLAM, SRC, CLDN1, NR3C1, DNAH5, HMGCL, RCC1, GNAT2, NEK7, GPR55, TTK, HECW2, MNDA, PTK7, ODC1, GPX1, LRRC38, NCF2, RELN, EDN1, NUP54, CYP26C1, TBCE, AGPS, ICAM1, CALCA, RIGI, SAMM50, GTF2H1, HLA-DPA1, WNT16, TNFRSF12A, FAT4, SLC35H1, TBC1D23, XRCC5, POLA1, PDP2, HIRA, ATF5, PFN1, GNB3, EIF2B2, BCL10, DAZ2, PLXNB2, TFRC, FSCN1, INPP5D, GDAP1L1, IRX2, MMP14, GRIN2A, SLIT2, LMNB2, NDUFS5, SLC6A4, FANCB, MMACHC, NLRP1, WRN, PF4, ATIC, PPP2R1A, ATP6AP2, GDF7, ACTL6A, GPX4, EDA, EIF2S1, RPS18, MYOC, HSPE1, TPR, EFNB2, FRG1, GHSR, SOCS6, RNF8, IFNA21, KPNA4, INSR, SLC6A13, AKR7A3, PIGL, VPS13B, HPS1, PLAC8, CTLA4, TSG101, CLDN7, NPHP1, NUDT16, FFAR1, OTX2, SKIL, SRP54, VAMP8, FOLH1, POP1, MPDU1, SMARCD2, ZBTB7A, SMOC1, HSPB7, SLC6A9, MCOLN2, STOM, SNRPB, HSPBP1, SGCG
